Source: Rummagene, which extracts columns of genes from supplementary tables. Genes are given as human symbols even where the study used another organism, and not in the table's order.

Genes (30): HSP90AA1 ACOT7 IGFBP6 CFL1 NUDT9 HDGF PGLS PCNA PRDX5 CXCL5 LAP3 SPP1 AKR1B1 LDHA TPT1 HINT1 PTBP1 MTPN GALM SMARCA4 RPS20 PIN4 GLO1 PKM HMGB2 BRK1 SOD3 GSTO1 OAF HMGB1
Column: SCI2017-1096980.nxml--Gene
Caption: Among the list of 55 proteins specifically highly secreted by MSCs (**Table 1**)  Functional classification of the highly secreted protein identified in MSC-CdMNUDT9HINT1Nucleoside diphosphate kinase ANucleoside diphosphate kinase BOAFHRT1Adenosine deaminaseElongation factor 1-alpha 1Triosephosphate isomerasePhosphoglycerate mutase 1Eukaryotic translation initiation factor 2 subunit 3, X-linkedGSTO1SPP1PIN4TPT1StathminMTPNSMARCA4BRK1HDGFCFL1Tubulin alpha-4A chainSerum amyloid A-3 proteinSOD3Neutrophil gelatinase-associated lipocalinNicotinamide phosphoribosyltransferaseUbiquitin carboxyl-terminal hydrolase isozyme L3PCNAHMGB1ACOT7LDHAPhosphoglycerate kinase 1Glyceraldehyde-3-phosphate dehydrogenaseAlpha-enolaseCXCL5C-C motif chemokine 8HMGB2Macrophage migration inhibitory factorProteasome subunit alpha type-1PKMGALMAKR1B1Aldose reductase-related protein 2PGLSHSP90AA1Heat shock protein HSP 90-betaHsc70-interacting proteinLAP3IGFBP6PRDX5PTBP1Poly(rC)-binding protein 1Splicing factor, proline- and glutamine-richRPS20GLO1

Paper: PMC5735317
